Paper: PMC6470166
Gene lists read by software from the paper's tables and supplementary files (Rummagene). Names were converted to human gene symbols, whatever the organism studied; row order is not kept.

Column: 41598_2019_42560_MOESM1_ESM.docx-4-
Caption: For mammals and laurasiatherian orthologues, the characteristics of the database were similar (Supplementary Table **S1**)  Combined_Supplementary
Genes (10): MGME1 MBP LCAT IDS VASN NHSL1 TAF8 MIPEP TXNIP DGAT1
